Paper: PMC10101742
Gene lists read by software from the paper's tables and supplementary files (Rummagene). Names were converted to human gene symbols, whatever the organism studied; row order is not kept.

Column: ECAM2023-8577485.nxml--Targets
Caption: between the active ingredients of peach blossom and the core targets are shown in **Table 2**  Molecular docking analysis of active ingredients of peach blossom and core targetsESR1VEGFAPTGS2EGFRGSTP1
Genes (5): GSTP1 EGFR PTGS2 ESR1 VEGFA
